Paper: PMC3162935
Gene lists read by software from the paper's tables and supplementary files (Rummagene). Names were converted to human gene symbols, whatever the organism studied; row order is not kept.

Column: 1471-2164-12-401-S2.XLS-Sheet1-Genes_Forming_Processed_Pseudogenes_GFPψ_genes_id
Caption: probe id. The number of genes retrieved as GFPψ genes and GLψ genes were **2**  Additional file 2Ensmble id of Genes Forming Processed Pseudogenes (GFPψ genes) and Genes Lacking any Pseudogenes (GLψ genes)  Click here for file
Genes (1346): BRAF, TPI1, SYPL1, PRKAR1A, PDAP1, ZNF33B, RPS25, GPS2, ATP5F1C, DDX23, AHCY, ING1, TRMT112, USP22, FBXO38, FGFBP1, SDF2, H2AZ2, SYNCRIP, ARF4, PDCL3, ACTR6, CMPK1, SMU1, RNF4, PSMC2, CLDN6, PMPCA, PPP2CB, POLR2K, DEPDC1, TUBA8, PPCS, DERL2, TUFM, NOL11, RALY, SON, RPLP1, PSMD14, RAB38, SMIM14, ADSS2, TMEM230, FDX1, CIAPIN1, PPIG, UPF3A, SMARCE1, CDC20, STX18, GTF2H1, MARCKSL1, NMD3, HK2, DBF4, SNRPD1, ATP6V1F, MYL6B, BAK1, RPS4X, YBX3, FBXW11, ARK2N, DFFB, MRPL42, RIF1, TUBA3E, MCTS1, EIF5, CENPS, NAPG, RHBDF1, RCC1, ENOPH1, COTL1, WDR4, PTPN2, FXYD6, NHP2, CRBN, PRKRA, GET3, UBE2C, SAR1A, ISG20L2, HYAL4, SPA17, GM2A, SNRPB2, CCNB1IP1, GOLM1, PSMD2, JCHAIN, DNAJC7, TECR, EIF4EBP1, KMT5A, ALG3, POLR2L, RBX1, SLC25A1, GRK6, RRAS2, TMX2, SLC25A14, RPL10, GNAI2, TRIP4, DNAJC8, GPHRA, POLE2, ZNF81, SNRPD2, IST1, RPL38, ACP1, DYNC1I2, ACTR3B, RPS13, SH3GL1, WTAP, PGAM4, B3GNT2, BECN1, SMS, MRPS11, FABP5, JOSD1, MSX2, EED, FAM8A1, GPR32, RPL37A, FKBP8, RUFY3, RBMS1, TYRO3, RBPJ, DCTN5, MTIF2, NDUFB1, TLE4, PRMT1, GET1, MORF4L2, ELOB, CYB5A, CBX5, DNAJC9, CTNNA2, WASF3, SSX7, MAPK8IP1, SLC25A6, CEP57, PANK3, EGLN3, RPL36, MYL12A, HNRNPK, ESF1, RNF14, HCN2, TMEM50B, EOLA2, PTOV1, RNASEH1, GCSH, NDUFAB1, ARG2, MTMR14, MAT2A, CENPC, GMNN, GCM1, PTGES3, HNRNPL, SERF1A, NREP, HNRNPH1, EIF3K, PTS, FKBP1B, EDDM3A, NASP, CCDC25, GNL2, SPTLC2, RCBTB2, TSEN2, IMP3, FECH, SSR4, SERPINH1, TOX4, PSMD10, CRP, NDUFB2, CNOT7, SSBP2, ERH, OLA1, DUSP8, RPS9, ANXA2, IPO8, TOMM7, VPS53, NABP2, WDR45B, PARK7, GNAQ, DPM3, UQCRQ, CTDNEP1, CDK7, PPIH, GPR173, TRAPPC13, NET1, PDCD2, PEF1, BRD7, STK16, SLC16A1, KPNB1, DDX5, PLA2G12A, UNG, RHOA, QTRT1, SRSF1, CRIPT, SAP25, PTCD2, PRDX4, SUB1, NDUFS6, TMEM258, MAGEA10, SNRNP27, SLC35H1, SAP18, SHMT1, PAK2, MYCL, ELOA, SAE1, SNRPF, MAPRE1, ZFP91, BAG4, ACTN4, BIN2, SRM, SIRT5, MAGOH, SEPTIN10, ELL2, UFC1, RPL19, TERF1, RRN3, MOB1A, HNRNPM, RPL22, ZBED1, YPEL5, PCGF3, PHB2, GDI2, HSPB1, TPRKB, ATP1B1, TRAF6, DNAJC15, TCEA1, ILF2, PDK1, PPIAL4G, MRPL49, ATP5F1B, BOLA2B, PIMREG, PSMA7, STOM, PDIA3, ZNF677, TMSB10, ARL4A, PCNP, COA1, SNAI1, MED6, GRPEL1, OOEP, RAF1, POLD2, NDN, MLF2, MDM2, NPY1R, RBM7, KLF4, ZNF283, WBP2, PRPF3, ATMIN, RPS29, UBE2M, STK25, CHAF1B, CNOT4, LYSET, AIMP1, DNAJB6, UBXN4, BRWD1, GTF2H3, TIMM13, PCBP2, IFIT1, DNAJC17, HDAC2, PRP4K, ST3GAL1, FABP3, NUDT15, S100A10, POLR2D, AURKB, ARF1, WDR77, SNRPB, MPZL1, HSPA6, AP3M2, ZNF268, ARHGAP5, TFDP1, H4C8, MT1M, FHL1, LARP4, GCAT, RPS27, E2F6, SNX19, TOMM6, ANP32B, TBCA, SEPHS1, IFITM1, RAB31, NDUFA3, NXN, COX7B, ADAM20, RAD23B, GLRX, LSM6, NDUFA1, GNL3L, APOF, GSTM2, PDLIM1, CABYR, NUDT4, NDUFB5, VTCN1, AK2, AIMP2, PLK1, CBX3, CALM2, LSM5, NOP53, RBBP4, NUDT9, ATF7IP2, DHX29, PYROXD1, GCDH, THAP3, MPHOSPH6, RPSA, RBM3, BRIX1, TWF1, NDUFAF4, DSTN, TAF5L, DNAJB1, GSPT1, ZNF124, LRRC2, C1QBP, PA2G4, PDLIM7, MAP2K1, SLBP, MRPL3, BBLN, NDUFA9, YTHDF2, MSANTD3, GSTO1, MYG1, NACA, SELENOT, HMGN3, TXN, HAUS4, IL32, TSN, TMEM38B, PARP1, PCDHGA1, MEMO1, C1GALT1, SDC4, ZNF146, SOWAHC, UQCRH, MRPS33, SNF8, NEFM, PPP1R14B, SPTSSA, ATP5F1E, SPR, UBE2D4, CCNH, ENSA, KLF8, CAPNS1, EIF3I, APIP, FOXD2, AKR1B10, RFC5, TARBP2, SMN1, ATP6V0C, UBE2L3, CASP3, DOK1, RPL13, FEN1, TPM1, AHNAK, RAD21, SPATA31A1, DHFR, PSMA3, UBE2D3, NDUFB4, ZNF701, ARF6, IL6ST, ZNF444, ATF4, PRPS1, SUOX, DPY19L4, ZNF329, NAP1L4, RABGGTB, EIF4E2, TSR1, ZNF614, IK, C5orf15, DNAJA1, ARMC1, BBOF1, PCNA, YKT6, ELF2, SLC66A2, GOLGA7, MBTD1, TIMM8A, PKP2, DCTN6, COX16, HBS1L, AGK, PRDX1, ANAPC10, UFM1, SCAMP1, NDUFB11, OR3A2, MDM4, DUT, QRSL1, PRPS2, GINS2, GCNT1, VDAC2, MED21, CCNJ, ACTR2, TJAP1, TIMCC, CLTA, SEC11A, VHL, PFDN4, RNF138, RBM15, PKM, COQ10B, HSD17B7, FASTKD1, NIT2, DYNLT1, HNRNPDL, USE1, MRM3, CHCHD3, PSMB1, CLK2, FOXH1, CIC, OR1D2, SALL1, ARMC8, AMT, FAF2, RPS19, GAR1, MRPS16, TUBA1C, GAMT, SF3A2, MZT2A, FBXL12, SDHC, VIM, ACO2, ENTR1, SF3B4, VPS26C, RBM4B, ZNHIT1, MDH1, COX11, HEMK2, EIF3F, CCNL2, SAMM50, OAZ1, AGAP1, ARIH2, PPP1R8, FXR1, GNA11, ZNF14, TMEM80, YWHAB, BMPR1A, RHOG, KLF3, SMUG1, IQCB1, SEC61B, MAGEA11, RPIA, CCNG2, FOXO1, AP2B1, COX5B, PLEKHA8, RGS17, GK, BTG1, ATP5MC2, MFF, ISCU, CXCR2, AP4S1, TFAM, STAU2, CCT8, CTAGE1, CTNNBL1, RIPPLY3, MAGT1, P2RY10, PPA1, PIN4, RPP40, CZIB, TXNL4A, ABCE1, ZNF83, LDHA, CHMP1A, ARF5, SLC25A3, UQCRB, IL6R, TTK, SSBP3, AHCTF1, GPX1, COX6C, MFSD1, CEACAM3, NOLC1, ATXN2L, PCDH8, NIP7, NDUFAF1, DGKZ, PIGC, PXMP2, RABEPK, PSMD7, MAP3K13, MTRF1L, ARL5A, AKIRIN1, RARRES2, AK4, ZNF195, ADH5, METTL1, OR3A3, FAM204A, NLRP2, MAPKAPK5, NAA40, TAF13, PMM2, OSTF1, TSSK1B, FUCA1, PLEKHA1, EIF5A, SUMO3, ATP5MC3, TNIP2, CD53, GJA1, AKTIP, RPS15, ORC3, RBMS2, ENY2, VAMP5, MT1E, MAX, TSC22D3, MMRN2, DDA1, BAG1, SCYL2, TVP23C, HSBP1, NPIPA7, COX5A, TARS2, SDHD, ZP3, RPL3, EIF4EBP2, TNPO1, TRIAP1, PLLP, STRAP, PERP, TRIM49B, GTF2F2, HIGD2A, STMN1, PIGA, FTH1, IFNA21, TRO, RPL13A, DIMT1, NEFH, ZFP2, PPAT, PSMC1, SNRPA1, TIMM17A, PFDN1, ILRUN, TIPIN, MAGEA4, NGRN, WASHC3, KLHL12, FSCN1, UQCRC2, SRRM1, FAM20B, PPM1A, RPL39, SNRNP40, CDK4, TOMM20, S100A11, RIDA, C1D, TMEM97, CCNG1, UAP1, ELK1, GK3, CHP1, ABCF2, SERF2, NEDD8, TRA2B, ATP12A, PWWP2A, B3GAT3, ADISSP, DKKL1, TOB2, PIGP, CPSF1, LPGAT1, SPCS1, CNIH4, FKBP4, TMC6, IGF2BP2, SDHAF3, SUPT16H, ISYNA1, FAU, TIMM8B, RCL1, ZNF443, MAGEB4, ESD, CLK3, CBR1, NSMCE4A, RBM39, SLC31A1, TUBG1, EIF5A2, NIF3L1, ZFAND5, RAB3IL1, METAP1, SMIM7, COPS3, COPS8, MYCBP, NANOG, TAGLN2, OR2B6, BET1, CDC37, MOCS1, ITGB1BP1, NOC2L, HADH, SOD1, M6PR, NDUFS5, MED27, SSR3, SNRPE, RHOQ, SIAH1, RCN1, TMEM242, PSMB5, NPM3, UBE2W, GPRASP3, APOOL, MOCS3, TSPYL1, NECAP1, CREB1, NUS1, RGS10, NENF, SKP2, PEX5, PTP4A2, RPE, CDC27, SNAPC5, PSMC3, HTR7, IFNA5, PAGE4, RNF7, APOO, FBL, ZNF267, HMGCS1, EXOSC8, HSD17B4, PPP1CA, LYRM4, WDR82, LETM1, TOMM40, HIGD1A, DRD5, CTNNB1, TPD52L2, CEND1, ST6GALNAC4, NDFIP1, PIGF, CDK2AP2, PSMD8, EIF1AX, SRSF9, MTHFD1, MRPS18A, TUBB1, NUP50, ENAH, TMEM183A, METAP2, SOX5, ZNF682, PAFAH1B1, COX7A2, ZFAND6, POLR2E, DYNLT3, EXOC5, MAGEA6, VDAC3, PGD, MFAP1, CS, ZNF91, NT5C, RPLP2, ME2, DEF8, SCD, TVP23B, ANKRD28, SNRPC, MIMS2, AGPAT5, GGCT, EIF4H, PLAGL2, ZDHHC4, BZW2, SNU13, AURKAIP1, SS18L2, RSU1, CCT6B, GABARAPL2, UBE2N, FNTA, CCDC86, SIRPB1, TBXT, RPS4Y1, MYL9, SLC9A3, WASF2, TM2D3, HSP90B1, COXFA4, SLC4A1AP, C1GALT1C1, EI24, RYK, SLC25A20, CBY1, GMFB, SGCE, GABPA, MATR3, APOL3, DNPH1, LRRFIP1, PFN1, ARMCX6, CDK5, HDGFL3, MAP2K4, DDX43, OR2F1, LYPLA1, ZNF35, RBFA, POLR3F, ALDH7A1, NUFIP1, VPS26A, LIMK2, RNPS1, TMEM184C, EBAG9, TPST2, NAT1, PSME3IP1, USP10, F3, DUSP3, ZNF780B, SLC25A38, MCUR1, TMSB4X, TMA16, TDG, CFL1, HSPE1, GMCL1, GLUD1, H2AC6, CKS2, DYNLL1, ARID3B, SREK1IP1, PSME2, RPS16, NAP1L1, ATP5PF, LRRFIP2, CCDC90B, SRSF10, MAGEC2, FXN, ZNF23, TRIP13, CRTC1, POLR3D, OXCT2, PABPN1, WWP1, ADIPOR1, PTPN4, APCS, TNPO2, UBA52, HSPA5, AIG1, TXN2, CMC2, UFD1, MTAP, RBMX, RPL31, TRMT2B, DDX24, RTN3, TUBA1B, MRPL2, RPS27L, RAC2, PAFAH1B2, CDK2AP1, CCND3, NXT1, GNG5, ATP5MJ, ZNF665, HSPA9, CHMP5, CRYZ, JPT1, GMPR, TMEM248, HIKESHI, ZC3H11A, MRTO4, UBE2D2, GAPDHS, LSM1, LAP3, CDV3, AKR7A2, SRP14, CCDC121, SRSF6, POGLUT2, DBI, ERP29, STBD1, RALBP1, FOXO3, MPC1, ZKSCAN3, CLNS1A, PPP2R2D, SUV39H2, PLIN2, FOSL1, NSFL1C, ZNF324, BTG3, CRADD, MLX, RSRC1, ATP5F1A, TXNDC9, TMCC1, RBMX2, R3HDM2, EIF4E, RPA3, POMP, NPR2, SHQ1, HNRNPD, OR7A5, YBX1, MRPS18C, FABP7, GLTP, PSKH1, NFU1, CSNK1G2, UBE2E3, BANF1, CCT7, SUPT4H1, RAD52, ENO1, HNRNPR, RAB11FIP1, HOMER2, CSNK1E, IFT20, LUC7L3, TAS2R7, MTCH1, LSM3, SELENOW, IFNW1, PHB1, TMX1, UBL5, UQCR11, IDH3G, SNX6, ATG12, SYNGR2, MYL12B, ZNG1F, MSMO1, CYB5B, HAX1, COPS5, FAHD2A, ACAA2, INTS6, SIRPA, NUP43, ANAPC13, E2F4, CBLL1, MRPL48, FKBP1A, ZPR1, PPDPF, SHC1, CSNK1A1, DCUN1D1, ZNF764, KRT19, MRPL57, EDDM3B, IGBP1, ST6GALNAC2, SEC13, RPL11, CISD1, SNRPG, PRKCI, DYNLRB1, SSX2IP, CDON, ATP6AP2, TLR2, RFC3, IDI1, MRAS, MMADHC, SINHCAF, ATOSB, CKM, CDC42, TMED10, POLR2C, SAP30, PTGES3L-AARSD1, RPL10A, CRIP1, MAPK1IP1L, RNF126, PSME3, RIOK3, ATG3, STK24, PLP2, YAP1, SP3, SRD5A1, MX1, TMEM254, ATP6V1G1, CANT1, TRIM26, DAD1, VEZF1, TMEM220, PIN1, RPS5, HTR1D, PSAT1, GTF3A, COX7C, TUBB4B, YY1, RHEB, NIPA2, SH3BP4, MTNAP1, DEFB4A, PTTG1, GNG5B, MRPL18, UQCR10, RSRC2, PGGT1B, CHN1, PEBP1, WDR12, TCL1B, PIP5K1A, AFF4, PPP2R5C, CCSER2, PEX12, TMED2, PRCP, SLC35E3, SLC6A6, SRSF3, ZCCHC10, DSE, ATP5PD, RPS11, ABT1, COIL, STN1, CYCS, DRG1, ITFG2, RPL35, POLR3G, HSD17B12, PDCD10, LAGE3, ZNF230, REXO4, SAT1, HNRNPAB, ZFP64, BMI1, GLDC, TPMT, RAC1, API5, ZNF211, DNAJB14, MAGEB3, COX4I1, C11orf58, GIMAP5, BUB3, MRPL35, UBE2S, CCDC181, TCEAL4, PES1, SLC35E1, RPL18, OR1E1, NCR1, PFDN5, ARL6IP1, RBM4, AURKA, MTFR1, TYMS, NUDC, ADIPOR2, RPL3L, LXN, ATF1, ANP32A, NOCT, LAMTOR3, CDK5RAP3, ZNF615, VAPA, TATDN2, YTHDF1, BUD31, KHSRP, HADHB, FBXW4, RBMXL2, RAB11A, OR7C1, SPIN2B, WBP1L, ACOT7, PSMA1, CAPZA2, PSIP1, RAD51AP1, EIF3L, SLC2A3, TFG, MPPE1, HNRNPH3, HNRNPA2B1, HIBCH, SSR1, PNP, IGF2BP3, SEC14L1, MRPL19, RTRAF, NME4, HAVCR1, ADAM29, OR7E24, COX7A2L, DDX18, YBX2, PPP1R1A, SF3A3, POLR3K, TIMM9, UCHL1, RPL14, CIRSR, CDC42EP3, TMEM160, CTDSP2, ITM2B, NKAIN1, CCNB2, SOCS2, LAMP1, EIF4A2, MRPL22, UTP18, H2BC5, ARPC3, RXFP3, TAAR2, MRPL9, RAB5C, OR1F1, NOL8, DNAJC24, CXADR, LRRC8B, RPS3, TFB2M, SUGP1, APOL1, TGIF2, RPL8, PIGH, ATP1B3, ATP5MG, ARPP19, MSN, HNF4G, RAD1, ATP6V1E1, IFITM3, TOMM22, CCDC59, CKS1B, VN1R1, TUBB4A, RACGAP1, IFNA7, HINT1, ADORA2B, PRIM1, TCEAL9, TIMM17B, NEK2, WASF1, C9orf78, IDH1, RPA2, DPPA4, SSB, GTF2A2, STMN2, ZNF207, DPF2, ESRRA, PSMD12, ATP6V1B2, YRDC, G3BP1, LGALS14, NONO, OTUD4, ANAPC15, USP7, GEMIN7, UBFD1, SLIRP, PLAC8, SQSTM1, NAT8, CHCHD2, VKORC1, NAB1, VCPKMT, POLR1F, COX6A1, MTX2, HTATSF1, MRPL40, MPRIP, ECT2, FOXN3, RWDD1, RNASET2
